Gene lists read by software from the paper's tables and supplementary files (Rummagene). Names were converted to human gene symbols, whatever the organism studied; row order is not kept.

Genes (7): C3, C6, C5, C2, C4A, C7, RLN2
Column: foods-13-01657.nxml-Table_2-Sample; foods-13-01657.nxml-Table_3-Sample; foods-13-01657.nxml-Table_4-Sample

Paper: PMC11171737
